Paper: PMC6426883 (part 2 of 4)
Gene lists read by software from the paper's tables and supplementary files (Rummagene). Names were converted to human gene symbols, whatever the organism studied; row order is not kept.

Column: 41598_2018_38057_MOESM3_ESM.xlsx-Sheet1-Unnamed_67
Caption: Dataset 2
Genes (38): PALM2AKAP2, SHF, MRPS7, RRP7A, GABRR2, MC2R, LRRC4, ZNF280C, WDR82, IFT70A, AKAP5, KLHDC7B, PDK4, PITPNB, NAPG, TSLIG3B, HPSE2, REPS2, NUDT21, PAICS, NEURL3, SLC35D4, RRAS2, MTMR10, MAT2A, MLLT11, ST18, HUS1, HEPACAM, CEP164, F11, E2F3, CYSTM1, TMEM41A, DNALI1, SINHCAF, PLCG2, MAPK1

Column: 41598_2018_38057_MOESM3_ESM.xlsx-Sheet1-Unnamed_68
Caption: Dataset 2
Genes (37): CENPE, LACTB, WFDC3, PARD3, TMEM242, PCDHGA10, PRKCA, YPEL1, CISD3, THAP11, NMNAT2, ANLN, LILRA1, TDRP, NLK, ZDHHC3, HDAC11, CSKMT, PBK, XKRX, SIRT5, MCPH1, GABRR1, SCD, MTMR12, NPAP1, INTS7, HYDIN, RACGAP1, NCAM1, SH3TC2, PDK3, LAT2, PMFBP1, PIK3C2A, UBQLN4, TMEM41B

Column: 41598_2018_38057_MOESM3_ESM.xlsx-Sheet1-Unnamed_69
Caption: Dataset 2
Genes (41): LRRC10B, PIK3C2B, NKX2-2, ELOA, LSM12, TADA2B, TRMT9B, S100A7A, ACER1, RRAS, NLN, SYCE3, CLMN, R3HDM1, PIP4P2, EMP2, DNAAF11, CRLF3, COL10A1, FAM171A1, ENAH, M1AP, COL9A2, PLEKHB2, DIXDC1, AQP9, TMEM154, SLC22A15, MAPK6, CYB5D1, PALM2AKAP2, ABCB10, FAM220A, BPNT1, MEDAG, HMCN1, SPRY3, KIAA0930, ZNF862, METTL16, GANC

Column: 41598_2018_38057_MOESM3_ESM.xlsx-Sheet1-Unnamed_70
Caption: Dataset 2
Genes (38): CDK17, MYOZ3, AKAP17A, INTS6, JARID2, PLEKHB1, RNF146, G2E3, SLC22A16, NCKIPSD, CTCF, SLCO3A1, PGGT1B, MTAP, SIRT7, OGDH, PCDHGA11, YPEL4, TRIM44, SASH3, BRICD5, PATZ1, SHE, RETREG2, AP1G2, LILRA4, ARMC10, METTL14, METTL15, KDM8, S1PR3, TCL1B, NEU1, BLOC1S6, TAS1R1, PPP2R1B, CCDC174, PITPNA

Column: 41598_2018_38057_MOESM3_ESM.xlsx-Sheet1-Unnamed_71
Caption: Dataset 2
Genes (40): MMP25, RBM46, XPO4, FRYL, RIPOR2, RABGAP1L, UBASH3B, NIPA2, STK38L, GPR141, CDC50A, CHRNA10, PPP3CB, BAX, FAM124A, SAMSN1, ZNF521, SSPN, ZNF367, TRIM45, AP1G1, PDLIM5, METTL13, ARRDC4, DCAF4L2, MLLT10, SRGAP2C, NIPAL2, CENPI, DAAM1, CCNI2, H2BW2, TMEM53, FZD3, NCR3LG1, S1PR2, WNK2, POLDIP2, PRF1, MKX

Column: 41598_2018_38057_MOESM3_ESM.xlsx-Sheet1-Unnamed_72
Caption: Dataset 2
Genes (38): EFCAB6, ETNK1, PSD2, UCK2, MEAK7, VSIG4, CDK19, RCOR3, SS18L1, ARPP19, MIXL1, PDLIM4, DAAM2, CHMP1B, IFI35, MMP24, AADACL3, TLK2, AQP6, NCOA7, CDC50B, REL, RNF145, NUDCD3, E2F8, IFT38, ACER3, TM2D2, FRG2C, KCNN1, MPRIP, PGAP4, LRIG2, ELOC, COL25A1, RBSN, SRRM2, ZNF366

Column: 41598_2018_38057_MOESM3_ESM.xlsx-Sheet1-Unnamed_73
Caption: Dataset 2
Genes (41): TRIM40, NUGGC, CEP70, HBP1, CEP68, EPS15, CYB5D1, SS18L2, SHOC2, CPAP, BPIFA1, CRELD1, CENPS-CORT, FZD4, PRX, GLIPR1L2, PRR5-ARHGAP8, ZNF41, LIMK2, AQP7, KCNN3, NCAM2, CCDC172, FRK, PLA2G2F, OTUD6B, CD28, PCDHGA12, SIRT1, IGLON5, MYOZ2, NIPAL3, PEAR1, ERP44, ARRDC5, LIX1L, IER5L, TLK1, OPA3, PIGW, HECW2

Column: 41598_2018_38057_MOESM3_ESM.xlsx-Sheet1-Unnamed_74
Caption: Dataset 2
Genes (37): CDON, LIMK1, CD27, SRRM4, DZIP1L, NEFL, TMEM156, PLA2G2D, RAB39A, WDR7, MOSPD1, MPZL3, S1PR5, RCOR1, ZNF362, GSG1L, RASSF1, TAOK1, RCSD1, ZNF138, NTNG1, PSD3, SMIM10L1, SAMD12, PNCK, EPG5, ZSCAN22, HCN1, F3, RBM44, LIMS2, CHMP1A, UCK1, FZD7, SNTG1, GJC1, AQP4

Column: 41598_2018_38057_MOESM3_ESM.xlsx-Sheet1-Unnamed_75
Caption: Dataset 2
Genes (40): ZSCAN26, CEP170, RTL5, ZNF136, MRPL35, MAGEA2, TMEM200B, SLC10A4, ELMOD2, XPO5, ZNF728, FAAP24, XKRX, NAPEPLD, COG6, DMRTB1, STUM, DHRS7B, BROX, TM2D3, SAMD13, VSTM2L, CHURC1, ZNFX1, DDA1, F5, RWDD4, YPEL2, AQP2, CENPL, TMEM151A, RAB39B, RAB3IP, LRRN1, MUC15, POTEB3, PPP2R3B, NCKAP1L, MON2, BPIFA1

Column: 41598_2018_38057_MOESM3_ESM.xlsx-Sheet1-Unnamed_76
Caption: Dataset 2
Genes (38): MYBPC3, FKBP10, SIRT3, MFAP3L, ZNF587B, GABBR1, KIAA0930, SLC35A5, SASS6, GBP6, TRIL, SPATA21, ARRDC1, MSR1, IWS1, PRKCQ, PARP16, CORIN, FAM120AOS, SCN2B, HYDIN, NEDD9, TSR1, TXNL1, NPAP1, PIGY, TTC23L, NEGR1, FHDC1, S100B, JPT1, FAM171A1, PTOV1, ADA, PLOD2, ELMOD1, TMEM158, SLC22A10

Column: 41598_2018_38057_MOESM3_ESM.xlsx-Sheet1-Unnamed_77
Caption: Dataset 2
Genes (39): ABI2, BRICD5, WEE1, MYBPC1, LGI4, BPIFA2, NIPSNAP1, STYK1, M1AP, FAAP20, RPS6KA3, SYT4, NOX5, GBP5, BLOC1S6, PTPRT, TMEM200C, NT5DC1, LRRC1, MRPS27, ADGRL1, MPZL1, SLC22A11, LHPP, SUV39H2, FRY, NMI, MRPS18B, RFC5, METTL16, APOBEC3D, COG5, ZSCAN25, MAPK14, PRORP, DDTL, ZNF135, GPRC5B, ELMOD3

Column: 41598_2018_38057_MOESM3_ESM.xlsx-Sheet1-Unnamed_78
Caption: Dataset 2
Genes (38): MINAR1, FAM204A, SLC37A4, U2SURP, SLC6A6, SLC13A1, RPS6KA6, ZER1, SULT1C3, TFAP2B, MAP4K4, F9, BBS1, FAM124A, PPP2R2C, RASSF5, LGI3, CABLES1, PTPRU, WDHD1, KLHL27, LOC102723971, MRPS23, RMND5A, NUP98, COG4, OGG1, NMNAT1, PRR23D1, GOLGA6L10, MAGEA3, KCND2, CEP78, ALS2CL, CENPN, OSM, TMEM47, TMEM151B

Column: 41598_2018_38057_MOESM3_ESM.xlsx-Sheet1-Unnamed_79
Caption: Dataset 2
Genes (39): ARRDC3, KCND3, ARRDC4, MRPS18C, PATL1, GABARAPL1, ARB2A, RASSF6, PRR23D2, MAPK13, PRELID2, RPS6KA5, CCDC120, BDH2, PRRG1, SLC6A7, KDF1, PTPRR, MGAM, PNMA3, RNF149, PARP14, PRKD1, LMBR1, METTL15, TCF21, ADORA1, POM121C, PABPC5, BHMT2, ERVV-1, PLEKHG3, FAM53C, COQ10B, PPP2R2B, SHE, XBP1, TJP1, EFR3B

Column: 41598_2018_38057_MOESM3_ESM.xlsx-Sheet1-Unnamed_80
Caption: Dataset 2
Genes (36): PLEKHG4B, TMEM43, CLDN11, ZWINT, RBFOX1, SYBU, CENPO, SLC37A3, UBE2H, TOMM40L, LGI2, DBNDD2, VPS28, USPL1, GIPC1, GNL1, APOBEC3F, MAPK10, SLC13A3, FOXE1, NHSL2, AFAP1L1, NT5DC3, PNMA2, TPPP2, INPP4B, FMN1, ARRDC5, SLC12A6, COG3, ATF7IP2, NIPAL1, STMN4, ABI3, AGTRAP, RILPL2

Column: 41598_2018_38057_MOESM3_ESM.xlsx-Sheet1-Unnamed_81
Caption: Dataset 2
Genes (39): TRIM39, PARP11, SRGAP2B, RPS6KA2, ELAC1, ZSCAN29, BLOC1S2, MYO9A, EIF1AX, BDH1, NHSL1, RXFP1, CACYBP, CLDN10, RFC3, YIPF1, TLCD3B, MAPK11, SIGLEC1, NAP1L1, CKLF, ARRDC1, SLCO4C1, TMEM44, ADM, COQ10A, RBFOX2, TFAP2C, SLC12A7, LITAF, SMDT1, FKBP15, MMP14, SLC10A7, APOOL, GIPC2, ARC, LRIG1, HLA-B

Column: 41598_2018_38057_MOESM3_ESM.xlsx-Sheet1-Unnamed_82
Caption: Dataset 2
Genes (36): NPHS1, SGPP2, MOGAT2, TPGS2, CLXN, DLC1, UBQLNL, GAB3, NIPAL2, LRIG2, CDK12, TENT2, MMP16, ADIPOQ, PTPRQ, DENND11, APOBEC3G, FLVCR1, CLDN14, PLEKHG2, YIPF2, RILPL1, COG2, TANGO2, CALN1, TPRG1, BLOC1S3, TCF20, SYT3, TTC9, TYW5, ADGRL3, MSRB2, PRKDC, XRN1, GNL3

Column: 41598_2018_38057_MOESM3_ESM.xlsx-Sheet1-Unnamed_83
Caption: Dataset 2
Genes (39): STAC2, ABCF3, P3H2, ASMTL, TMPO, PAQR9, CLDN12, HLA-DQA1, RAPGEF2, TNMD, RFC1, CEP57L1, SYT2, ARRDC3, CDK14, TEDDM1, FASTK, ZNF451, CDC25C, DIRAS1, ADO, APBB1IP, HPCAL1, RNF112, FKBP14, ITCH, S100Z, TNFSF14, RMDN3, PRDM15, MSRB3, GCH1, CTTNBP2NL, FLVCR2, SHCBP1, TCP11L1, NIPAL3, OCLN, TRIM35

Column: 41598_2018_38057_MOESM3_ESM.xlsx-Sheet1-Unnamed_84
Caption: Dataset 2
Genes (38): NIPSNAP1, SMLR1, TRIM38, TFAM, SLC12A9, PRDM11, CHPT1, CDK15, HLA-C, PRSS23, ARFIP2, NELFB, DCPH1, YIPF3, SUV39H1, TDRKH, PTPRO, NOL4L, HENMT1, NAP1L5, ZFYVE21, EXOC3L2, ANKRD62, VSTM2A, CLDN19, P3H4, MMP19, TOMM7, CDC25A, RNF144A, CDC42EP3, MEX3C, NCEH1, LHPP, PLEKHG7, PDHA1, SASH1, DRC8

Column: 41598_2018_38057_MOESM3_ESM.xlsx-Sheet1-Unnamed_85
Caption: Dataset 2
Genes (37): NUBPL, PIMREG, ANKRD63, DCANP1, CREBRF, OLFML2B, NELFA, FDFT1, TNFSF15, ARFIP1, STUM, FAS, DLD, UBE2I, XKR8, NAP1L4, HDHD2, PRDM10, CDK16, RAPGEF5, TOX4, CTLA4, CLDN18, TTC5, DIRAS2, MYOM3, SCAF11, P3H4, CEP63, DOC2B, PTCD3, PLEKHG5, PAQR8, CDC25B, S100P, TRIM31, PTP4A1

Column: 41598_2018_38057_MOESM3_ESM.xlsx-Sheet1-Unnamed_86
Caption: Dataset 2
Genes (39): TCAP, PMFBP1, TRMO, OCM2, ZNF559-ZNF177, TMEM131L, ACSS3, TOX3, PTCD1, LRRC37A, UBE2B, TGDS, RNF141, CLDN16, ARF5, YIPF4, TELO2, TRIM32, FAM219B, NDFIP2, ASCL5, PTPRM, PAQR9, SYNPO, BMI1, RAPGEF6, DSTYK, TOMM5, ZNF248, PGAP1, TPST2, LIN52, FMNL3, NELFE, CRCP, ENTPD5, YOD1, PTP4A2, MTDH

Column: 41598_2018_38057_MOESM3_ESM.xlsx-Sheet1-Unnamed_87
Caption: Dataset 2
Genes (39): GPR146, PTGER3, PTPRJ, PAGE4, CHRDL1, RFK, GRAMD1B, MRLN, RAPGEF3, HRCT1, HLA-A, EHD3, ZNF839, RPL13A, SLC10A2, RWDD4, MESD, ATXN2L, R3HDM1, YIPF5, KRT23, PAQR7, ANKFN1, KIAA1143, REG1B, BTRC, SYT1, CDS1, PAQR3, DMRTA2, MDFI, PGAP2, GNPDA1, ELOVL4, WDR59, POGK, RRP7A, TRIM33, FAM133A

Column: 41598_2018_38057_MOESM3_ESM.xlsx-Sheet1-Unnamed_88
Caption: Dataset 2
Genes (37): PTPRK, RSPO2, ANKRD37, LUZP1, NSUN5, PGAP3, FMNL2, AKIP1, TFAP2E, KATNAL1, NDFIP1, ARF6, CRIPT, MLN, DFFB, ZNF185, PRDM16, SZRD1, SMIM3, SLC35A5, CRNKL1, OTUD4, JOSD1, DIP2B, SIRPG, RPTOR, CST9, TPST1, SLC10A3, FAM219A, IMP3, MEX3A, MBTPS2, SLC6A2, GMNN, ENTPD7, ASCL4

Column: 41598_2018_38057_MOESM3_ESM.xlsx-Sheet1-Unnamed_89
Caption: Dataset 2
Genes (39): MFNG, WDR5B, UBE2A, ARID4A, IL1R1, ELOVL5, TMEM79, CC2D2A, HLA-E, PATJ, TBCEL, RFESD, GHITM, TLCD2, IGF2, LYPLA2, GOLM2, GLI3, SGTB, CTSV, TEX19, FNDC9, UBE2G1, GNPDA2, KATNAL2, TFDP1, MLX, WDR45B, SYNPO2, PAQR5, ARPP21, ANKS1A, LUZP2, GAR1, RSPO3, HJURP, CST3, CRTC3, TENT4A

Column: 41598_2018_38057_MOESM3_ESM.xlsx-Sheet1-Unnamed_90
Caption: Dataset 2
Genes (39): RNF38, OPALIN, MYLK, PAQR3, ZNF839, SS18, RUFY2, RNASEL, ANKDD1A, DIP2C, UBXN2B, CC2D2B, PHF20L1, SLC6A3, AMN1, MAGEB2, RNMT, KNL1, SUCO, ST3GAL5, TANGO2, POU6F1, ANXA7, IL6ST, KCNA1, DEFB134, KDF1, XPNPEP3, SYT9, IGSF5, CLPB, MICU1, IKZF1, SDR9C7, TFDP2, TENT4B, CLEC9A, RNF19B, XKR6

Column: 41598_2018_38057_MOESM3_ESM.xlsx-Sheet1-Unnamed_91
Caption: Dataset 2
Genes (36): SSBP2, IFRD1, MTFR1L, CASC3, NT5E, IGF1, TFDP3, SLC27A2, ELOVL2, TMEM140, EPX, SMIM5, ELAPOR2, KLK15, TNMD, RSPO1, BPIFC, FNDC8, TOMM70, ASCL1, ZSCAN12, SERPINE2, SLC6A4, CDC20B, WDR55, ICE1, NEIL2, DFFA, GSAP, CCDC110, LGI2, MS4A10, LETMD1, KCNA2, PTPRH, IMP4

Column: 41598_2018_38057_MOESM3_ESM.xlsx-Sheet1-Unnamed_92
Caption: Dataset 2
Genes (37): CD3E, OLFML2A, TMEM141, HAVCR1, LEFTY1, SSBP3, STAU1, STMND1, CFAP97, CST1, LSM12, GPALPP1, IGSF3, SLC35C1, NSMF, IER5, SHC4, TM4SF4, FOXD4L1, MME, ICE2, FNDC5, TJAP1, NUP88, ZFP30, ZBTB9, PTAFR, NSUN3, XKR8, ZNF831, TESMIN, SERPINE1, ASCL2, XKR5, NOG, UBE2G2, IKZF3

Column: 41598_2018_38057_MOESM3_ESM.xlsx-Sheet1-Unnamed_93
Caption: Dataset 2
Genes (38): SELENON, LSM11, STAU2, ELOVL6, KRT35, NET1, DEFB132, EDA2R, SLC60A1, ADAM22, EEIG2, CEP89, PDE4DIP, PLEKHH2, ZNF831, SP140, COL17A1, SHTN1, GJB1, ZPR1, ST3GAL6, CFAP61, XXYLT1, KLHL27, TMEM185B, MMD, OAF, IKZF4, CRACD, EREG, GRAP2, TMEM143, IER2, CRTC1, GRK3, SLC24A2, NUDT11, SYT7

Column: 41598_2018_38057_MOESM3_ESM.xlsx-Sheet1-Unnamed_94
Caption: Dataset 2
Genes (37): ARL2BP, ANKS1B, RXFP1, NEXMIF, XYLB, POLR1F, CIMAP3, FTO, FBL, GRB10, TMEM185A, ATG2B, LOXL3, MIEF2, ICAM1, KLK10, IGSF1, ZNF449, TMEM232, CYP26A1, TMEM131L, ACAD9, PLEKHH3, PTPRF, NBL1, ITSN2, EPCAM, PPP1R3F, NSUN7, MTMR1, ZNF124, ST3GAL1, CACUL1, KIAA1210, KREMEN1, PHOSPHO2-KLHL23, SLC24A1

Column: 41598_2018_38057_MOESM3_ESM.xlsx-Sheet1-Unnamed_95
Caption: Dataset 2
Genes (38): LOXL4, STXBP1, FAM120AOS, TMEM185B, GSAP, GJB3, BACH1, TMEM40, NSD1, CCBE1, JAKMIP3, SETD4, RSPO4, THAP3, GPR179, CFAP263, FAM186A, NYAP1, SHTN1, ELOVL7, METTL4, ARPC4-TTLL3, STC1, PTPRG, GTF2A1, NUDT19, CHP2, BST1, EFR3A, CD274, KCNA4, UBE2W, GLRA1, EEIG1, CRB2, CCNG2, JRK, INSYN2B

Column: 41598_2018_38057_MOESM3_ESM.xlsx-Sheet1-Unnamed_96
Caption: Dataset 2
Genes (37): CHP1, HAVCR2, SZRD1, TMEM185A, DYNLL2, RFX2, ISY1-RAB43, NEDD4, TMTC2, SIRPA, MRPL48, STX1B, BACH2, PEBP1, ABI3BP, RINL, SHCBP1, SETD5, GJB6, METTL6, KCNA5, HOMER1, COMMD2, ITSN1, AMPD3, GTF2A2, GSKIP, THAP6, FBXL22, LCN8, CFTR, SCML2, NUDT16, PEX5L, GLRA2, INSYN2A, MRM2

Column: 41598_2018_38057_MOESM3_ESM.xlsx-Sheet1-Unnamed_97
Caption: Dataset 2
Genes (40): METTL8, RPAP3, YIPF6, TRIQK, JAKMIP2, TMEM14B, DCUN1D5, P2RY8, FAM177A1, PACS2, HOXA9, CD177, SPATA17, GDAP2, MSMO1, HLA-DMA, CEP85L, KLK3, SPRR2E, ZNF346, COMMD3, UTP25, SYNPO2, SHC3, WDR5B, APOOL, SLC24A4, TMEM234, MTPAP, SLA2, SPTLC2, TCF19, DENND1B, PPP1R3F, H2BC21, RFX3, RIOK2, ZBTB6, TRIM29, KCNA6

Column: 41598_2018_38057_MOESM3_ESM.xlsx-Sheet1-Unnamed_98
Caption: Dataset 2
Genes (38): TBCCD1, HOMER2, UNK, SLC24A3, WDR47, SCML4, HDHD2, TMTC1, NHLRC3, SOX17, KDR, SLC22A3, CCDC117, TMEM236, FBXL20, FXR1, CEMP1, DCUN1D4, MRM3, SRP9, FAXC, ANKRD46, GJB7, METTL9, TTF2, NEURL4, DEDD, SUMF1, SDAD1, DLX5, CWF19L1, AUNIP, THAP8, NDC1, RELT, PPP1R3B, NUDT15, KRT38

Column: 41598_2018_38057_MOESM3_ESM.xlsx-Sheet1-Unnamed_99
Caption: Dataset 2
Genes (38): RIPPLY1, PIK3IP1, CTXN3, ANKRD44, MTMR8, RAB21, CIPC, COMMD6, RFX6, MCAM, SFTPA2, ZNF445, YARS2, SPTLC3, DLX6, TARDBP, TRIM25, MRPL43, KCNA7, ALKBH6, FAM222B, TMEM237, SPDYA, CBR4, GSKIP, TIGD5, GARRE1, TEX261, PPP1R3D, HENMT1, ANGEL1, XKR6, FARP2, STAT6, SLC22A5, SETD3, PRAMEF19, PACS1

Column: 41598_2018_38057_MOESM3_ESM.xlsx-Sheet1-Unnamed_100
Caption: Dataset 2
Genes (38): ALKBH8, SELENBP1, GET1, SETD9, TMEM150C, KLHL36, XKR5, CTXN2, FAM222A, MRPL50, CCPG1, CGN, HSPE1-MOB4, CD2BP2, FCER2, CYS1, FIGNL2, UBL4A, ZNF341, DCUN1D2, CARF, CTSL, TRIM26, ITGBL1, ARID5B, DCANP1, SEMA3A, SPRYD3, NUDT12, MPPED2, RFX7, ABITRAM, SLC35D1, SCGB2B2, ZNF829, ANXA2, CSMD1, KLK2

Column: 41598_2018_38057_MOESM3_ESM.xlsx-Sheet1-Unnamed_101
Caption: Dataset 2
Genes (38): TMEM33, FARP1, RFLNB, KLK6, ELL2, CTSK, DCP2, SEMA3G, GRB2, MYL2, CDKL2, PROCA1, EEF2KMT, BHLHE40, UPRT, STK40, NR3C2, LMLN, IFT80, TMEM130, BCCIP, LIN7A, FDXR, FAM110A, SYPL2, MTMR9, DDTL, PHF23, THSD7A, TESC, MMADHC, TXK, ADAM28, CRCT1, NEURL3, AP5M1, WDR47, MSTO1

Column: 41598_2018_38057_MOESM3_ESM.xlsx-Sheet1-Unnamed_102
Caption: Dataset 2
Genes (36): UBL4B, CDKL3, MS4A6A, CHURC1-FNTB, SLC35D2, ACTG1, ARHGAP42, CXCR6, FBXL3, STX6, FSTL1, RPAP3, TRIM21, COPS7B, TMTC4, RPL36A, NYAP1, PREB, PRAMEF18, ZC3H12C, MEX3C, ANXA4, UBE2N, P2RY2, KLHL3, LIN7C, SMG1, PIGA, CCR9, FAM117B, CAPS2, LGALS16, KLHL30, MAL2, HOXA1, GABRA1

Column: 41598_2018_38057_MOESM3_ESM.xlsx-Sheet1-Unnamed_103
Caption: Dataset 2
Genes (37): DIP2B, STRIP1, HSPE1-MOB4, NPL, CYP2C18, CRHR1, PLAGL2, SLCO5A1, WDR45, TP63, MPP2, KLHL31, PLCB3, CDKL4, KCNMA1, GRAP, FOXC1, TMEM87A, RNLS, CD38, TTLL7, SEMA3E, INPP5B, MCAT, SSR2, CHTF8, L3MBTL1, ALKBH5, AMMECR1L, FSTL4, RAB23, LOC102724023, RNF41, TMEM134, PNMA3, MELTF, WDR48

Column: 41598_2018_38057_MOESM3_ESM.xlsx-Sheet1-Unnamed_104
Caption: Dataset 2
Genes (37): CCND3, CRHR2, KLHL4, INPP5A, RAB29, STRIP2, LDHAL6A, CPED1, RFLNA, CCR7, RTL8B, ALKBH4, COPS7A, STX5, SSBP3, FAM117A, CDKL5, SGO2, IL7R, FNIP2, TMEM87B, HEYL, RABGAP1, DMAC2L, ALKAL1, HOXA7, GABRA4, SLC31A2, PHF20, PIGK, CLIP3, ZNF559-ZNF177, NFAM1, JAKMIP3, FSTL3, TRIM23, ZNF827

Column: 41598_2018_38057_MOESM3_ESM.xlsx-Sheet1-Unnamed_105
Caption: Dataset 2
Genes (39): DIP2C, MYNN, PHF23, CENPS-CORT, SATB1, TMEM106B, RNF24, JAKMIP2, PCDH10, KIAA0040, CD36, PRAMEF19, APOBEC3A, TMEM135, NEURL1B, STRIP1, INPP5F, PRAMEF13, SLC31A1, CCND2, DISC1, ARL11, IGSF22, TTLL4, DPYSL5, WDR43, GABRA3, RAB28, RNF125, MXD1, RIPPLY3, RECQL5, RICTOR, PNMA2, CLIP1, ANXA5, MEX3A, TBC1D7-LOC100130357, IST1

Column: 41598_2018_38057_MOESM3_ESM.xlsx-Sheet1-Unnamed_106
Caption: Dataset 2
Genes (35): SCFD2, GTF2IRD1, EARS2, APOBEC3B, STRIP2, TCF12, CNPY4, UCP3, FIGNL2, H2AP, GIN1, TBC1D30, RTL8C, AP3M1, STX3, AHNAK2, TC2N, ZFP41, PLCB4, NANOGNB, TTLL3, NR1H3, TGOLN2, FAM110D, TLCD5, SATB2, LOC102723475, PIGM, SLC13A5, CA12, CFAP91, CCR5, UBE2K, CCND1, STC2

Column: 41598_2018_38057_MOESM3_ESM.xlsx-Sheet1-Unnamed_107
Caption: Dataset 2
Genes (37): RFFL, BPIFC, DHRS1, VSIG10, EEF2KMT, SERBP1, MXD3, LMX1A, PPP1R3A, PCNX4, NQO1, SYPL1, ANOS1, TLR10, FAM174B, PRAMEF14, RUNDC1, DOT1L, MSTN, ZNF439, STX2, INPP5D, FAM110C, AP5M1, COMMD9, LSAMP, DUXA, WDR45, FAM234A, GSE1, TMEM170B, CTSE, PRR14L, TKFC, HOXA5, NCAPG, SSR3

Column: 41598_2018_38057_MOESM3_ESM.xlsx-Sheet1-Unnamed_108
Caption: Dataset 2
Genes (38): MORC3, HEATR1, SPRR2A, MRPS14, PRIMA1, TMEM170A, BANF1, C1QTNF3, BID, TET2, SEC11A, GUCD1, TUBB4A, CBLN3, MXD4, SLC30A10, P2RY13, AGR3, PRAMEF18, LHFPL4, OPN1MW, RIMBP2, CTSD, PIGL, ZC3H12B, ZNF436, DHX33, BUB1B-PAK6, ARNT2, SMG7, EIF4EBP2, TNNI1, STXBP5, COMMD3-BMI1, ERP29, GAPT, DNAJC30, BRCC3

Column: 41598_2018_38057_MOESM3_ESM.xlsx-Sheet1-Unnamed_109
Caption: Dataset 2
Genes (39): PRR12, RTL8B, PRAMEF13, DHRS4, PRSS16, ALKBH1, ZSWIM5, TAL1, MRPS11, SETD4, MAP7, YIF1B, TP53TG3B, PCNX1, NQO2, NCAPH, GMNC, UBL3, UBAP1, PAMR1, GAREM2, P2RY10, ANKRD42, EIF4EBP3, ANGPT4, PHTF2, PCDH19, TBL1XR1, HOXA4, IBA57, HAP1, MBD3, CTNNAL1, XPO7, TMEM184A, ARGLU1, LMCD1, TESPA1, CASR

Column: 41598_2018_38057_MOESM3_ESM.xlsx-Sheet1-Unnamed_110
Caption: Dataset 2
Genes (38): TMEM184C, SLC35E2B, ERG, RGS9BP, MNT, ZNF33B, PPIL2, LDB1, JAM3, CFAP65, DHX34, ANKIB1, GAREM1, MRPS10, UPK3BL1, TTLL9, PLCB1, SMTNL2, GPBP1, AEN, SH3GL1, PKDREJ, MBD4, CTSC, PRAMEF14, ALG10B, GIGYF2, TP53TG3C, WDR46, ISY1-RAB43, ATP5MG, CASK, SLC14A1, BTG4, ADAMTSL3, SEMA4D, MAP6, SH3RF2

Column: 41598_2018_38057_MOESM3_ESM.xlsx-Sheet1-Unnamed_111
Caption: Dataset 2
Genes (36): DPYSL3, ANKRD17, LIF, LYST, EGLN3, PGRMC1, NOL4L, PRR11, KCNT1, MS4A7, TRIM17, MTG2, ZNF236, SLC16A1, TBC1D2B, UNC13B, IL22RA2, TIMM22, LHFPL3, PLA2R1, TSPAN9, ANKRD30A, RPL7L1, ATAD1, PDGFRA, TP53TG3D, TRIP11, PLCB2, CTSB, ANGPT2, GSE1, SETD5, DHRS7, MAP4, AMZ1, FUS

Column: 41598_2018_38057_MOESM3_ESM.xlsx-Sheet1-Unnamed_112
Caption: Dataset 2
Genes (34): PHF24, SUFU, TPRA1, DHRS9, ERI1, ERI2, PARVA, ZNF597, CTAG2, SLF2, FAM185A, LHFPL2, SLC35E1, ACOT9, NEUROG1, SMCO3, DRC11, ARGLU1, KLHL8, SMG5, ZNF432, SCAI, RPL35A, PIGG, ANGPT1, DENND1B, TRIM13, SERTAD3, LOC102723475, OR10G2, CDKAL1, ANO6, EGLN2, LDB3

Column: 41598_2018_38057_MOESM3_ESM.xlsx-Sheet1-Unnamed_113
Caption: Dataset 2
Genes (39): ERI2, TRIM14, COX6B2, SYNRG, WDR43, ANO4, TMEM106A, ERO1A, ENDOD1, PGRMC2, DMKN, GORAB, ANKFY1, KRR1, RIC1, TMEM184A, PALS1, ZNF704, PKLR, ZNF431, OTULIN, CD151, SAMD4A, BAAT, CYBB, RRP15, RAC2, BTG2, NEUROG2, ZBTB7C, CYB5R2, JDP2, CDR2, TRERF1, TMEM139, ZNF337, IGSF11, SEMA4F, TRIQK

Column: 41598_2018_38057_MOESM3_ESM.xlsx-Sheet1-Unnamed_114
Caption: Dataset 2
Genes (37): CEP41, FIGNL1, GHR, ANO5, FCER1A, DENND2D, CEBPZOS, LHFPL1, EEF1A1, CFLAR, DMXL1, FBXL19, SAMD4B, KIAA1958, CYBA, TSPAN6, CDK5R1, COL22A1, MRAS, BIK, TPX2, ERO1B, SLC35E3, MAP9, ERI3, ZRANB3, MOCS2, PWWP2A, RTL8C, UMAD1, EOGT, SERTAD2, CDKL1, TRIM10, UNC13A, ZNF234, HBEGF

Column: 41598_2018_38057_MOESM3_ESM.xlsx-Sheet1-Unnamed_115
Caption: Dataset 2
Genes (36): RPP25L, ZNF430, SETD2, SUPT3H, ACO1, ZNF335, ZNF233, GPRIN3, GRINA, ERI3, SMG6, SMCO4, TET3, MYO6, WDR38, KCNB1, BBS7, ZNF705D, ATXN7L3B, NUS1, PERP, GLYATL1, MAPDA, ELMO1, TMEM184C, TP53, PARVG, MAGEB17, NIPSNAP2, FBXL17, CCNT2, CDC42BPB, GARIN1B, ZBED2, GPR119, VWA3A

Column: 41598_2018_38057_MOESM3_ESM.xlsx-Sheet1-Unnamed_116
Caption: Dataset 2
Genes (37): MBD1, ELMO2, ZZZ3, UBL3, TSPAN5, OCA2, VSTM4, SLAIN1, CROCC2, SLAMF8, BCL11B, FBXL18, TBC1D20, BTG1, CEP68, TTBK1, KBTBD3, PDRG1, TMEM221, KLHL42, GATAD2B, ZNF334, RAC1, MTCL3, NRK, SERPINB10, CCNT1, ATP5MF-PTCD1, ABHD2, RHBDL2, UBXN2B, CADM2, LCN6, REG3A, HCLS1, CDC42BPA, SLC35E2B

Column: 41598_2018_38057_MOESM3_ESM.xlsx-Sheet1-Unnamed_117
Caption: Dataset 2
Genes (35): HEATR3, STXBP5L, SERPINB12, VNN2, ANTXR2, RPS29, FBXL12, ZNF705A, PHF24, BBS5, PRR15L, NCR1, SETD3, DENND2C, RASGEF1A, KHDRBS2, MAGEB16, TTBK2, SMCO1, TPCN2, ZNF333, NIT1, GID4, RNF180, FAM13B, ICE1, TSPAN3, RELL1, TSPAN5, BCL11A, TERB1, ZNF594, SF3B3, MBD2, KBTBD4

Column: 41598_2018_38057_MOESM3_ESM.xlsx-Sheet1-Unnamed_118
Caption: Dataset 2
Genes (37): SETD9, CCDC7, TXNDC9, RAB10, SLAMF6, RELL2, APCDD1L, CTF1, LGALS16, OR7D2, CEP44, ACTR3C, WDFY1, BMP8A, DENND5B, FNBP4, FOXR2, ANKRD12, PCYT1B, TPCN1, SLC35E3, GLG1, ASAH2, STAM, UBE2D4, ADCK1, KBTBD6, NIT2, RASGEF1B, GPR17, NR5A1, WDR37, RBAK, ATPSCKMT, MTCL2, HDLBP, WDR38

Column: 41598_2018_38057_MOESM3_ESM.xlsx-Sheet1-Unnamed_119
Caption: Dataset 2
Genes (39): RAD52, HELLS, MOK, LYRM1, COL11A2, LOC102723996, MCFD2, DACT2, ZNF609, NRM, UBE2D2, ZFAND3, TSPAN3, BMP8B, CCDC71L, INO80D, PAG1, ZNF592, UBE2V2, GID8, NETO2, ILDR1, FHIP2A, DENND1A, HEMK1, SOX12, KLHDC8B, DENND2A, SNRNP40, ZHX3, TIMM10, SYNGR1, ANO1, STAM2, TBC1D24, TECPR2, NBR1, ZNF814, PRRT2

Column: 41598_2018_38057_MOESM3_ESM.xlsx-Sheet1-Unnamed_120
Caption: Dataset 2
Genes (38): YPEL1, SYNGR2, CTU1, STAR, FCER1G, DCP1A, PER2, FAM13A, NOAZFP, ATP6V1A, KBTBD2, GPR15, PPP3R2, GCNT1, MCMDC2, BCLAF1, SLC22A7, NIPSNAP2, SMYD5, NRL, SEC31B, PASK, TBC1D25, LYRM2, WDR31, N4BP3, WDR36, SAP30BP, MLLT11, CMAS, TGIF2, SETD7, TARBP2, RAB14, ZNF608, UBE2V1, ICE2, ILDR2

Column: 41598_2018_38057_MOESM3_ESM.xlsx-Sheet1-Unnamed_121
Caption: Dataset 2
Genes (38): ARSD, VAPA, GFI1B, OR2C3, DCP1B, TASOR, CENPL, TARBP1, VCL, RUSC1, PATE1, PRUNE1, TECPR1, MINAR1, SEC31A, SYTL5, WDR37, STON1, SAA2, WDFY3, ANP32E, MRPS27, GMPS, UBE2D3, NR5A2, ABHD5, GPR12, NUCKS1, SPIDR, PRAMEF1, HSF2BP, VKORC1L1, CXADR, PRR27, FAM220A, VASN, TMEM72, B4GALNT1

Column: 41598_2018_38057_MOESM3_ESM.xlsx-Sheet1-Unnamed_122
Caption: Dataset 2
Genes (35): EPN2, PCK2, SPATA3, PPP1R27, DDX6, SOX10, CHM, HMBOX1, NLRP2B, FANCD2OS, LYRM7, CSF3, WDR31, KBTBD8, CMSS1, HP, RTN2, HYCC2, FIGN, ZNF518A, SYK, GOLGA1, TSPAN11, ATP5MF-PTCD1, RPS23, LMAN2, SKI, SPATS2L, PRR29, VAPB, RBM12, ADGRL1, MTCL3, H6PD, TOMM20

Column: 41598_2018_38057_MOESM3_ESM.xlsx-Sheet1-Unnamed_123
Caption: Dataset 2
Genes (37): HPGDS, GRAMD2B, ABL1, NRF1, TMEM74, ZNF780B, KRTAP7-1, KLHL18, CENPN, CHCHD6, GREM1, ADCK1, AHCTF1, GUCY1B1, N4BP2, SYTL4, HLA-DPB1, TENM1, FAM135A, HYCC2, PER3, EXOC6B, FNBP1, MRPS25, PPP1R21, KIAA0586, MSMO1, ASH2L, ZNF70, ANTXR2, DNAJC22, GNAZ, KIAA0319L, RPS3, RTF2, CSF1, TMCC3

Column: 41598_2018_38057_MOESM3_ESM.xlsx-Sheet1-Unnamed_124
Caption: Dataset 2
Genes (35): SYTL3, GRAMD4, DDX5, CD48, MRPS23, PCDH20, TENM2, ZNF699, RAB13, RNF170, KDM1B, ERVV-1, ORM1, NID2, NREP, GREM2, GCM2, PMPCB, KLHDC8A, CEP19, STON2, FAM9C, CHCHD7, ZNF71, WDR35, UBAP2L, CACNA2D1, ZBED4, ZFAND1, ANTXR1, ZDHHC9, LYPD6B, TMCC2, TMEM70, SC5D

Column: 41598_2018_38057_MOESM3_ESM.xlsx-Sheet1-Unnamed_125
Caption: Dataset 2
Genes (37): GSDMB, CLHC1, OTULINL, MTCL2, SYTL2, TMCC1, CACNA2D4, XRCC2, GCM1, CMTR1, LYPD6B, GAB1, UBIAD1, NTF4, WDR35, MYOZ3, ADAMTSL4, SEL1L3, COQ10B, TMEM213, AFG2A, CD47, ZCCHC10, RAB18, ZNF697, HHEX, DMAC1, CSDC2, CRLF3, CYB5R5, ABL2, ZNF74, BRD9, CCSER2, NRBP2, CWC25, PMPCA

Column: 41598_2018_38057_MOESM3_ESM.xlsx-Sheet1-Unnamed_126
Caption: Dataset 2
Genes (34): CWC27, HMGN4, NCMAP, AVL9, AGTRAP, NBEAL1, TENM3, SPATA7, COQ10A, ZNF106, TBC1D19, YPEL4, PNO1, ACP7, RTN3, CHCHD1, HYCC1, SETBP1, ADAMTSL3, GARIN1A, TMEM86A, ZNF696, C2CD3, SNRNP48, PPIAL4C, GOLGA7, CH25H, DPF3, PANO1, NISCH, HLA-DOA, SDCBP, EAF1, ZNF780A

Column: 41598_2018_38057_MOESM3_ESM.xlsx-Sheet1-Unnamed_127
Caption: Dataset 2
Genes (37): ITPRID2, HRG, C2CD2, CDYL2, DENND10, PTK6, PSMB5, TMEM263, MAGEA12, BIN3, TMEM123, PDCD7, ANP32B, ESYT3, MRPS21, TLL1, PVR, IFITM10, VCP, CA14, HNRNPDL, BICRAL, CD46, CYSLTR2, TMEM192, MTG2, PITX2, SPINT1, MIMS2, ZNF695, LIMS2, STRA6, RASSF7, TNS4, CCSER1, TAGAP, RER1

Column: 41598_2018_38057_MOESM3_ESM.xlsx-Sheet1-Unnamed_128
Caption: Dataset 2
Genes (38): CACYBP, TK2, ASPHD1, LAMP1, PPP1R16B, SF3B1, TNS3, MIMS1, GRAMD2A, ZNF691, MEOX2, ESYT1, TENM4, NDRG4, TMEM65, FBXO27, HARS2, DCLK2, G3BP2, PRRC2C, LAD1, NSF, DDX4, MINDY3, BROX, RAB17, ANKRD28, PPP1R27, TECPR2, EIF5B, BIN1, DPPA4, WDR33, AMOT, YPEL2, BAP1, CD44, AMMECR1L

Column: 41598_2018_38057_MOESM3_ESM.xlsx-Sheet1-Unnamed_129
Caption: Dataset 2
Genes (36): MIPOL1, RRP15, TMEM68, PPP1R21, POLA1, TECPR1, FEZ1, ADGRL3, PRRC2B, PRPF40A, TCF7, SKP1, ANKRD29, APAF1, CDS2, HRK, FOXA3, ALKAL1, MEOX1, MPC1, FBXO28, RASSF8, GJD4, TMEM216, CERT1, MTUS1, BRD4, TNRC6B, HOXB4, TOMM34, SOHLH1, FAM228A, KLHL14, SLC35F2, SLC43A2, PGK1
